Paper: PMC3813703
Source: Rummagene, which extracts columns of genes from supplementary tables. Genes are given as human symbols even where the study used another organism, and not in the table's order.

Column: pone.0077471.pdf-2-Gene
Genes (47): ACTB, AKAP4, AKR1B1, ALB, ANPEP, CAMP, CLU, CPZ, EEF1G, GAPDH, HSP90AB1, HSP90B1, HSPA13, HSPA5, HYOU1, KLK3, KRT2, LAMC1, LDHC, MATN2, MUC6, NEU1, PFN1, PGC, PGK1, PIP, PPIB, PPIC, PRDX2, PRDX4, RUVBL1, SEMG1, SEMG2, SERPINA5, SERPINB6, SFN, SIL1, SORD, SPA17, TPI1, TUBA1A, TUBA3C, TUBB4B, UBC, YWHAB, YWHAQ, ZG16B

Column: pone.0077471.pdf-2-Protein
Genes (25): ABCD2, ACTB, AKAP4, CAMP, EEF1G, HSPA5, HYOU1, KLK3, LAMC1, LDHC, MATN2, MUC6, NEURL1, PEPC, PGK1, PIP, PPIB, PPIC, PRDX2, PRDX4, SEMG1, SEMG2, SIL1, UBC, ZG16B

Column: pone.0077471.pdf-3-Gene
Genes (31): ALDOA, ATP5F1A, ATP5F1B, CCT6A, CRISP1, DLAT, FN1, GAPDHS, GSTM3, HSP90AA1, HSPA1A, HSPA1L, HSPA2, HSPA8, HSPB1, HSPD1, KRT1, KRT10, KRT9, LAMB2, LPL, NUCB2, OS9, PDIA3, PEBP1, PRDX1, PRDX5, ROPN1, SPANXB1, YWHAE, YWHAZ
